Gene lists read by software from the paper's tables and supplementary files (Rummagene). Names were converted to human gene symbols, whatever the organism studied; row order is not kept.

Genes (9): ABCC9, ADCYAP1, DAD1, EHD3, GNS, KCNT2, LCP2, PITPNM2, TXNDC12
Column: 917.nxml--Gene
Caption: off-target sites for the PPAR-γ, ATP5E, and OVA genes were selected for mutation analysis (**Table 3**)  Primer sequences for detection of off-target analysisGNSEHD3ADCYAP1KCNT2DAD1PITPNM2ABCC9TXNDC12LCP2

Paper: PMC4825661
